Gene lists read by software from the paper's tables and supplementary files (Rummagene). Names were converted to human gene symbols, whatever the organism studied; row order is not kept.

Genes (6): MAF, GUCA2B, INPP5K, SLC25A6, LMO2, MYL9
Column: main.nxml--IG_value
Caption: genes selected by the proposed IG-SVM method and their detailed description are listed in **Table 3**  Informative genes selected using IG-SVM0.377INPP5KLMO20.356MYL9GUCA2B0.675SLC25A6MAF

Paper: PMC5828665
